Paper: PMC3917883
Source: Rummagene, which extracts columns of genes from supplementary tables. Genes are given as human symbols even where the study used another organism, and not in the table's order.

Column: pone.0088053.s004.xls-Protein_List-Canine_Gene
Caption: analysis focused on 1,766 proteins from which three or more peptides were detected (see **Table S1**)  Differentially Expressed Proteins. This table includes protein name, NCBI GI number, additional NCBI GI numbers matching same peptides, canine gene, corresponding human gene, human protein name, human keywords, human subcellular location, human gene ontology (GO), human pathway, human catalytic activity, human function, human tissue specificity, intensity, p-values, ratio between primed and unprimed, peptide count, and functional characterization of the 357 proteins differentially expressed in this study.(XLS)  Click here for additional data file
Genes (569): NAP1L1, RPL13, SRSF1, LGALS1, DDB1, BZW1, RACK1, PIR, ARF4, HNRNPUL1, RPS28, KIF5C, CALU, CD44, CYCS, LARS1, ANXA2, TAGLN, G6PD, MCM2, FKBP7, EWSR1, IQGAP1, NME1, FNDC3B, PLOD2, ARL6IP5, EIF3M, IGF2BP1, ST13, PDCD5, RPS6, VAT1, DLST, PRDX2, PDLIM1, KARS1, EZR, DDX21, CYB5A, PPA1, ATL3, SLC25A5, HNRNPA1L2, PAPSS2, VDAC1, EIF2S2, TUBA3E, ITGA5, UBC, DCN, DNAJC14, FBLN1, CDH13, CAVIN1, CS, RPL7, RAB8A, DDX39B, KPNB1, MYH11, YBX2, ATP4A, HNRNPA2B1, PSMD8, TPM1, RBM14, MESD, UBQLN2, TOP2A, BGN, CCT3, UFM1, RAB30, RPSA, HSPA8, SDHA, PGK2, NEFL, MAP1B, SEC23B, FBLN2, MYO1D, ARFGAP1, RPL10A, SULT1C4, AHSA1, PLS1, H2AZ2, ANXA6, SAFB2, TAGLN3, CHD4, HMGB2, FAM114A2, SF3B2, DDX3X, MAPK1, LAP3, LUM, RBMX, RAB2A, FUBP1, EIF2S1, SPTBN1, COX5A, PPP2CB, CLTCL1, RPL17, MYH9, EEF1B2, RAB26, FHL2, PARK7, ANXA1, RPL4, RAB8B, COL2A1, HBE1, RCC2, TOP1, HK1, ARPC5, RCN3, USO1, CRTAP, GSTP1, SCFD1, ERO1A, EIF3B, HSPE1, RBBP7, TRIM28, TCP1, RBM3, ERP44, MACROH2A1, UBE2K, ATP1A1, TUBB4B, TOR1AIP1, CAND1, MTDH, DCTN2, MAPK3, CRIP2, RPL27A, AP2B1, JPT1, VCL, SPARC, PSMC2, COL3A1, EEF1D, EEF1G, PKLR, PPP2R1A, PPP1CB, GDI2, SRI, CALR, ZYX, FKBP9, DDOST, NME1-NME2, CTSD, LGALS3BP, MCM4, ATP2A1, SHMT2, PSPC1, SERPINE1, ACAN, NLRC5, PSMB5, GART, PTGR1, CSE1L, SRP68, RPS29, EMILIN1, FARSB, COL1A1, RPS27A, UGDH, CLTC, HBG1, PFKL, BTNL9, MCM3, DAB2, HNRNPUL2, PEBP1, AKR1B1, SEC61A1, RPL15, NES, SUCLA2, HSD17B10, AHSG, PGRMC2, RPL14, YBX3, TUBA4A, HSPD1, CBX3, EIF3J, RPL5, ARHGEF3, SLC25A3, P4HA2, ATP5F1B, GNAT1, SFXN3, SRSF2, EEF1A1, EIF4A2, CCT6B, PSMD14, HP1BP3, BSG, MYL9, NEFH, THRAP3, TPM4, ACADM, SRSF3, HSPA1L, RPL6, PSAT1, ILK, TCEA1, LRRFIP1, RPLP0, MARCKS, PLS3, ACLY, MATR3, NASP, SNX1, UGGT1, RCN1, ACTBL2, PXN, HSPH1, XRN2, FDPS, TTLL12, SEC22B, THBS2, CD63, TUBA3D, CHMP4B, USP5, HMGB1, PCNP, MYL12B, SLC25A4, ANPEP, GDI1, ARPC4, PDCD6IP, HDLBP, RAB10, AKR1A1, PSMD12, ACTA1, PPIA, EIF3C, RAB4A, S100A10, DBNL, CPNE1, CALM1, ABCE1, PDAP1, TXNRD1, ACO2, DDX5, DBI, HNRNPL, AIMP1, UQCRC1, SYNCRIP, IMMT, SQOR, YWHAG, FKBP3, CNN1, UQCRC2, MAP4, SUPT16H, NOP16, HARS1, TUBB, RCC1, SFN, PSMB3, TLN1, ACTN2, FH, PRMT1, H1-6, RAB1A, RUVBL2, GPI, GANAB, RHOG, RAD23B, G3BP1, ANP32A, SNRPD1, FSTL1, TPT1, TUBAL3, NUMA1, ARHGDIA, TUBB6, RPL36A, HAPLN1, ATP5PB, NIBAN2, ACAT1, SEC23A, MVP, P4HA1, CDC42, PDIA3, VIM, MARCKSL1, UBAP2, ATP5PO, VDAC3, IPO7, COPS2, TFRC, UBQLN4, CLIC1, NDUFS1, PLIN3, TMEM119, RBBP4, RAB37, HNRNPR, SAE1, GBF1, CFL1, ARHGAP1, FLII, PAFAH1B3, CAP1, AARS1, PGK1, CAMK2D, CPNE3, TUBA1B, GLG1, RAB7A, CAPZA1, ACO1, HNRNPD, ATIC, RAB13, NDUFAB1, HADHA, PSMA8, CORO1C, COL1A2, PHB2, CTSB, SET, RAB4B, THY1, TGFB1I1, ENO3, RBM8A, EIF4G2, ARPC1B, SF3A3, FBLIM1, MCM7, ACSL3, PKM, SSR4, PABPC4, SEC24D, ACTB, SKP1, RPL3, GPR162, LMCD1, COL6A1, GAPDH, CD99, PEA15, TMPO, PICALM, RPN1, DDX17, ALDOA, PSMD1, LIMA1, TMED7, PLOD1, PSMA7, GFPT1, CNN2, STMN1, HNRNPDL, CSDE1, CRYAB, PRDX1, SLC25A6, YWHAB, CSRP1, PABPC1L, IDH2, NOLC1, GLIPR2, SND1, LRRC59, HSPA4, ALDH18A1, LMNB1, MYL6, H3-4, CTSV, TPD52L2, PSMB4, SNRNP70, FOLR2, PA2G4, ERP29, ACBD3, LMAN1, PPP2CA, EIF3F, NACA, ANXA8, PSMD6, GNAT3, FAM114A1, LCP1, ELOC, FERMT2, RPS26, LGALS3, PLAUR, GLS, CD2AP, PSMD13, ATP5F1A, LTA4H, TPI1, GNAT2, CCT8, EIF3I, DES, DYNC1LI2, FLNC, CAPN1, BLVRB, COPS4, RPL32, NUP155, C1orf198, NUCB1, CAPZB, ACTR1A, ARPC3, PSMD2, HSP90AA1, AIMP2, AEBP1, PABPC1, ATP2A2, PTK7, AIFM1, DDX1, YWHAZ, PGD, TLN2, ECE1, SSR1, YWHAE, ALYREF, DNAJA1, CCT2, CAPN2, PGRMC1, GNAI3, PHB1, RAB35, COLGALT1, SEC61B, LETM1, YBX1, UBE2N, ETF1, TPM3, CLIC4, CNBP, RPS25, NACA2, HNRNPF, MFGE8, PPP1R12A, PSME1, RAB1B, ANXA8L1, HNRNPK, RAN, HSP90AB1, FCRLA, PSAP, MCM6, PDLIM5, UGP2, DDX19A, ACTR3, TUBA1A, COPB1, SNRNP200, DCLK1, PSMD4, MYL12A, CLTA, HSPA9, PCBP3, CCAR2, SH3BGRL3, PRDX3, CNOT12, HSD17B12, HSPA5, PSMA1, EPB41L2, TAGLN2, AP2A1, H2AZ1, SMC2, IPO5, DSTN, ARF3, MAGI1, EFTUD2, XPNPEP1, FTL, PSMC5, VARS1, YAP1, UAP1, COPG2, RAB3D, DCTN1, PFDN2, SEC31A, LASP1, EIF4B, DBN1, RAB11B, COX5B, S100A6, SERPINH1, ANXA5, RRBP1, FHL3, NOP58, TNC

Column: pone.0088053.s004.xls-Protein_List-Corresponding_Human_Gene
Genes (961): LIMA1, PSMC4, RAP1B, TRAP1, NEFL, ADA, AP2A1, ATP2A2, NARS1, AP2B1, SLC25A12, INA, PFDN2, SQOR, RAB5C, CSRP1, ATP1A3, GLIPR2, IMMT, ACTR1A, KARS1, PTGES3, P3H1, RPL36A, LGALS3, CGREF1, MYH11, RPS12, GATAD2B, TUBB3, UBAP2L, DES, COL12A1, EIF3M, PKLR, RAB26, PSMD11, SSB, PTGR1, EIF3J, RTRAF, RAB37, PPP1R12A, FHL1, PSMD6, H2AZ1, HDGF, GNAI3, PSMA1, MYL6, PPM1G, RAB3C, TPM1, RPL23, CLIC1, HSPH1, PSMA2, COPG1, NUCLEOLIN, DNAJC14, LMO7, SNX2, COL2A1, AP2A2, KTN1, DDOST, CORO1C, HNRNPUL1, H2BC11, HNRNPH1, FCRLA, MAGI1, PRPF19, ALB, PSMD8, CYB5R3, PC, TMEM263, RPS25, ACTB, NME1-NME2, EIF3I, STT3A, PLS1, SULT1A1, EMILIN1, EEF1A1, PIR, CNN2, MCM2, EIF6, TWF1, RAD23B, UBQLN2, ETHE1, LZIC, ATP2A1, AKR1B1, FAP, WARS1, LONP1, FKBP9, RPS27L, VPS35, GNAS, RAB3D, S100A10, ACSL3, SH3BGRL3, PFKL, RPS26, ENO3, SYCE2, RCN1, UCHL1, EEF1G, RPN1, ASNS, HNRNPR, CNBP, SEC23A, H1-1, GLUD1, DSTN, CYB5A, TMED9, H2AZ2, EIF3D, SPARC, SEC61A1, CLTA, BTNL9, RAB1B, RPS29, ENO2, DBI, SKP1, CBR3, PYM1, RPL11, SERPINE1, CAPG, UBA1, ETF1, RSU1, ERO1A, AHSG, COL1A1, ARL6IP5, RPL23A, COPB1, EIF4B, VASP, MTDH, YWHAE, TPT1, TUBB4B, ITGB1, FSCN1, NFIX, PSMD13, GOT2, RACK1, CBX3, IGFBP2, FDPS, SMC2, RPL36, HADH, ARPC1B, RPS4X, RANBP1, ACTN4, MARCKSL1, CNDP2, NPEPPS, HSPA5, ACO1, LGALS1, PHB2, ARF4, CCT7, RAB14, NAP1L1, CFL2, ATP5F1A, MVP, NUCB2, LRRFIP2, IGF2BP1, OGDH, CCT6B, ARPC1A, SCFD1, PARK7, PLAUR, COPS4, MCM7, CNOT12, RPL27, SAR1B, EZR, CFL1, EIF2A, TUBB1, MYL12B, TARS1, PAPSS2, CAP1, PXN, NUCB1, SF3B3, HSP90AA1, RHOA, THBS2, HSD17B12, ACTN2, YWHAB, SF3A3, GPI, ALDH1L2, SEC13, SMC1A, LUM, EWSR1, MFGE8, EIF5A, TMOD3, LETM1, HSD17B4, RPL8, H1-6, PDLIM5, RPS23, YAP1, MSN, PSMB2, NACA2, DCLK1, NIBAN2, DCTN1, HARS1, SNRPD1, ERP29, C1QBP, PSMA5, COPG2, CCT5, HDLBP, DHX9, P4HA2, STAT3, RPS3A, RAN, PDAP1, SEC61B, PLIN3, COPS2, LOX, ATP1A2, PAFAH1B1, CAPRIN1, PSMA8, CTSD, VCL, ARF1, PPP1CA, TUBB6, HLA-A, RAC1, BZW1, PNP, COX5B, TMX1, ANXA8L1, PABPC4, RPLP2, ATP1B3, MCM3, SLC25A5, GORASP2, PGRMC2, ESD, XRN2, CNN1, CNN3, NDUFS1, CDK3, LDHB, RAB8B, TUBA1B, CS, PABPC1L, PSMA6, FBLN1, ACTA1, DDX5, ILK, RPL32, RUVBL1, RCC1, RAB11A, CD2AP, NAP1L4, PPP2CB, CYCS, LRRC59, FKBP3, SNAP23, TMED7, ARFGAP1, CCT4, KPNB1, NXN, GGCT, SHMT2, THRAP3, TMEM119, H1-3, RPL13, PPP2R1B, HNRNPA2B1, MYL9, HK1, ATIC, HSD17B10, RAB30, KHSRP, EEF2, TPM4, RPL30, ANXA8, HSPB6, ACAN, CALR, GNAT2, LMAN2, HSPA9, RAB5B, LMNA, RPS21, THBS1, CLTC, SUB1, HNRNPM, STRAP, AKR1A1, TLN1, PAFAH1B3, NASP, RPL10A, UQCRC1, PSMD4, LMCD1, SSRP1, RPS3, PSMD2, RPL4, PDIA4, NDRG1, PPP1CB, RPLP1, PSMB1, RAB35, DNAJA1, YWHAQ, PDLIM1, FAM114A2, EIF3F, ERLIN2, ANXA6, YBX2, CLTB, VCP, TUBA3E, IPO5, LMAN1, UGP2, LDHA, PSMC2, RPS28, FBLN2, ARF3, CD99, AARS1, THY1, SAE1, BGN, RSL1D1, TAGLN3, CAPN2, CKAP4, TPI1, RPS8, EIF4H, SEPTIN11, MAP4, SYNCRIP, PAPSS1, EIF5A2, CAT, GNPDA1, VAPB, PRPF8, PPA1, PPP2R1A, RHOG, TKT, RPL9, MTHFD1, GSN, NUP155, DPYSL2, ATP5PD, C1orf198, PRDX5, ACTBL2, MCM5, VDAC2, HSPA1A, ALDH18A1, IDH3A, SLC25A6, ATP5F1B, GDI1, CAST, LARS1, CPNE3, RBM14, HSPA4, HNRNPDL, MCM4, P4HB, JPT1, SRSF7, MATR3, PGLS, ACTN3, G3BP1, PDLIM7, EIF3C, RNH1, TXN, GSTP1, SPCS2, LAP3, CAVIN1, SEC22B, APEX1, GAPDH, MYH9, HSPA2, ACTA2, USO1, TAF15, SF3B1, ARF5, RRM1, PSMB4, PEA15, RAB2B, MTPN, FLII, PDCD5, KIF5B, PRDX3, GNB2, CPNE1, TXNRD1, MDH2, TALDO1, GBF1, FERMT2, TCEA1, DUT, UGDH, HNRNPAB, CHMP4B, COPE, NNT, PHB1, MYO1D, PAICS, UBE2L3, UAP1, RPLP0, TNC, PCNP, NDUFAB1, RPS15, PRDX6, IDH2, LGALS3BP, ARPC4, TLN2, EIF3B, PSME1, CRIP1, SAFB, TAGLN2, GART, UBAP2, YWHAZ, CPT2, HNRNPA1L2, DLST, RRBP1, KHDRBS1, CHD4, FHL2, TNPO1, CDH13, RPS14, RPS6, UBE2N, PSAP, ACTC1, RPL15, RCC2, CRYAB, SEPTIN7, CSTB, PRDX4, CBR1, HSPB1, PPIE, ACBD3, PSMA3, EPRS1, LRPAP1, HNRNPD, NOLC1, RPS19, LRPPRC, FTL, WDR1, EIF2S1, SPTBN1, LMNB1, PHGDH, LTA4H, DCTN2, PGD, IPO7, RARS1, TPM3, PHPT1, UBQLN4, ETFA, EIF3E, RCN3, FKBP7, PSMC5, SEPTIN9, DARS1, SNRNP200, GLRX3, SRSF3, NOP56, PYGB, MYL12A, NAPA, COL1A2, FABP3, TUBB2A, GLS, SNRNP70, RPS20, ACTN1, FKBP4, SRP68, TGFB1I1, PSMB3, RPL35A, PDIA3, S100A11, PCK2, ACO2, EIF4A3, VARS1, DDX3X, SERBP1, HNRNPUL2, PLOD1, RPL28, TUBA1A, CANX, STOML2, PCBP1, SNRPA1, FLNC, PSMA4, ECHS1, COPA, AK1, ATP5F1D, CRTAP, COL5A1, PTGIS, ACLY, SFXN3, PSMB5, PBDC1, CLIC4, NEFM, PRDX1, PTBP1, UPP1, PTK7, SF3B2, MYOF, SNX1, FAU, ACADM, FHL3, PFKP, PGM1, CSE1L, TOR1AIP1, RPN2, GLG1, RBBP4, COL3A1, ARHGAP1, PGK1, DBN1, RPS7, SERPINB6, RPL18A, EIF2S3, RPL13A, MTUS2, PPP1CC, AHSA1, YWHAG, FH, ANXA5, GNAT1, EEF1B2, RPS5, TOP1, SET, PABPC1, COLGALT1, TBCA, SFN, OSTF1, GNAT3, ASPN, SAFB2, RAB11B, RPL6, SLC25A3, ARPC2, YARS1, GANAB, ATP1A1, PRSS3, ANP32A, ATP5PO, ELOC, ARHGEF3, HNRNPL, RDX, TUFM, SRSF2, YBX1, NSUN2, AIMP2, ATP5F1C, PICALM, GNAI2, H3-4, RBM39, ELOA, ESYT1, CTSB, ANXA1, RPL24, HEXIM1, MCM6, RPS9, PLOD2, CD44, SRI, CDC37, DPYSL3, RBM3, PGK2, EIF4G2, HSPA1L, GPR162, PPP2R2A, VDAC3, PSMD14, MYO1C, COL5A2, DBNL, PRPH, EIF2S2, RBBP7, ATP2B4, MESD, CAPN1, PRDX2, FAM114A1, GDI2, SF1, TAGLN, TMEM43, SSR1, ERP44, ANXA7, TTLL12, CCT8, TXNL1, RPL5, RAB4A, PPIB, ANXA2, AIFM1, SRSF1, CUTA, ACAT1, CNPY2, EHD4, PGAM1, NEFH, ITGA5, ACAT2, RPL27A, RAB8A, EEF1D, PALLD, H1-5, FNDC3B, ACTR2, CSDE1, VAPA, G6PD, FUBP1, TPM2, EPB41L2, ILF3, EIF4A2, AIMP1, TGFBI, CCT3, ATP5PB, VAT1, PDCD6IP, PSMC1, RAB13, TUBA8, VDAC1, CCT2, HBE1, SERPINH1, USP5, RPS13, COL6A1, NUDC, RPSA, UQCRC2, AEBP1, PRMT1, TMED10, COX5A, VIM, CAPZB, RAB7A, PGRMC1, ARPC5, RBM8A, H1-2, HNRNPK, CCAR2, UGGT1, EIF5B, HSP90B1, LCP1, MAPK1, ANPEP, MAP1B, PSAT1, RPS11, UBE2K, IMPDH2, RBMX, UBC, HNRNPU, IQGAP1, CAV1, SAR1A, DCN, ARCN1, COPB2, SND1, HAPLN1, SDHA, SLC29A1, SULT1C4, CRABP2, RAB2A, HSPE1, PRKCSH, DDX19A, PEBP1, RPL22, HP1BP3, NES, PDIA6, CAMK2D, FOLR2, ACSS1, MDH1, SGTA, CAND1, PLS3, RAB10, SRPRB, SUCLG1, RAB1A, HYOU1, RPL35, ACTR3, H2AX, DDX1, CTSV, STIP1, ENO1, CAPNS1, DYNC1LI2, STMN1, ECE1, CLTCL1, PPIA, ARHGDIA, MARCKS, ATL3, ANP32B, TMPO, HADHB, FARSB, PSMC6, EFTUD2, RTCB, TUBA4A, ZYX, SUCLA2, HSP90AB1, SMC3, ANXA4, HBG2, TRIM28, NDUFV2, RPL17, RTN4, FSTL1, DDB1, HSPD1, ATOX1, CAPZA2, PAFAH1B2, SEC23B, BASP1, ANXA11, RAB4B, BAG3, PROCR, RPL14, LAMP1, HMGB1, ABCE1, HMGB2, CD63, CRIP2, SSR4, ILF2, TUBAL3, NME1, SEC24D, DDX39A, EIF3G, NOP16, CALU, BLVRB, PSMD3, GFPT2, TOP2A, TCP1, SUPT16H, PPP1R7, RPL7, PCNA, RUVBL2, ATP4A, GFPT1, XPO1, ATP5PF, RPL3, EIF3A, PYCR1, P4HA1, MACROH2A1, HSPA8, HADHA, DDX39B, HNRNPA3, DLAT, FBLIM1, XPNPEP1, DAB2, RAB12, MYBBP1A, RPL7A, COX6B1, CDC42, PA2G4, ITGAV, S100A6, ELOB, H2AC14, NLRC5, ALDOA, PSMD12, SLC25A4, RPS17, ALDOC, MAPK3, EHD2, UFM1, RPL19, MTAP, TPD52L2, HSPA4L, HNRNPF, RPS16, KIF5C, PSPC1, PKM, ARPC3, LPP, DDX21, NUMA1, FKBP10, SUGT1, GRN, RPS18, PCBP3, CTTN, PSMA7, DDX17, SEC31A, PPP2CA, NOP58, TFRC, RPS27A, PDHB, LASP1, CAPZA1
